Gene lists read by software from the paper's tables and supplementary files (Rummagene). Names were converted to human gene symbols, whatever the organism studied; row order is not kept.

Genes (47): ABRA ADAM11 ADAM23 ADCY5 ADRB1 ANK2 AQP7 ART3 ATP1A3 ATP2A2 B3GALNT1 C1QTNF1 CACNA1C CAMK2B CASQ2 CD99 CDH19 CDH2 CHRM2 CHRNE CLEC6A CLIC5 CORIN CTAG2 CTNNA3 DIRAS1 FXYD1 GRIN2C HCN2 HCN4 HHATL HTR4 KCNIP2 KCNJ4 MYL2 OPN1SW PKP2 POPDC1 SCN10A SCN2B SCN5A SGCG ST8SIA2 SYNPO TREML1 TXLNB XIRP1
Column: mmc1.xlsx-Sheet1-Gene

Genes (47): CD36 CD5 CNGA1 COL23A1 DNAJA4 DSG1 ELF5 FLRT2 FOLR2 GAS1 GJA3 GRIP2 ITGA7 ITGB1BP2 KCNA5 KCNJ8 KIR3DL2 KRT1 LAMA2 LGALS7 LGR6 LPL LRRC15 MIB1 MRAS MYPN NCAM1 NEXN P2RX3 PALM2AKAP2 PDE3A PDLIM5 PLA2G5 QRFPR RHOJ SGCD SLC16A7 SLC27A6 SLC2A4 SLC4A3 SLC8A1 SNTA1 SORBS2 TNFSF8 TRDN TSPAN9 XPNPEP2
Column: mmc1.xlsx-Sheet1-Gene_1

Genes (46): ATP5F1B C14orf180 CD34 DDR2 DHRS9 EMCN EPB41L2 FITM1 FRMD5 GPC4 GPR153 GPR22 HSPB1 IGSF5 IL25 LMAN1L MMRN1 NID2 OR10P1 OR5C1 OR6C68 OR6C70 PAQR9 POPDC2 POPDC3 PPP1R14C PSAP PSENEN RARRES1 SEMA5B SERPINB5 SLC25A3 SLC25A4 SLCO5A1 SLN SMAD7 SNCA SRPX SYPL2 TECRL THBS4 TMEM182 TSPAN32 VAMP5 VLDLR VN1R2
Column: mmc1.xlsx-Sheet1-Gene_2

Genes (257): AR ASCL2 ATOH1 BACH2 BCL6 BHLHA15 BHLHE22 BNC2 BSX CEBPA CEBPB CEBPD CEBPG CREB1 CRX DLX1 DLX5 DLX6 DMBX1 DRGX DUXA E2F3 E2F6 EBF1 EBF2 EGR2 EHF ELF1 ELF3 ELF5 ELK4 EN1 EN2 EOMES ERF ERG ESR1 ESX1 ETS1 ETV1 ETV2 ETV4 ETV6 FEV FLI1 FOXA1 FOXA2 FOXB1 FOXC1 FOXD2 FOXD3 FOXE1 FOXF1 FOXG1 FOXH1 FOXI1 FOXJ2 FOXJ3 FOXK1 FOXK2 FOXL2 FOXO1 FOXO3 FOXP1 FOXP2 FOXQ1 GABPA GATA2 GFI1 GFI1B GLI1 GLI2 GLI3 GLIS2 GLIS3 GMEB2 GRHL2 GSC GSC2 HIC1 HIF1A HLF HMBOX1 HNF1B HNF4A HNF4G HOXA13 HOXB13 HOXC13 HOXD13 IKZF1 IKZF3 IRF1 IRF2 IRF3 IRF9 ISL1 KLF1 KLF12 KLF4 KLF9 LHX1 LHX2 MAFB MAFF MAFG MAFK MEF2A MEF2B MEF2C MEF2D MEIS1 MEIS2 MEIS3 MSC MSGN1 MSX1 MSX2 MYC MYCN MYF5 MYF6 MYOD1 MYOG MZF1 NEUROD2 NFAT5 NFATC1 NFATC2 NFE2L2 NFIC NFIL3 NFYA NKX2-2 NKX2-5 NKX3-1 NR2F6 NR3C1 NR3C2 NR4A1 NR4A2 NR5A1 OLIG2 OSR1 OTX2 PAX5 PBX1 PHOX2A PHOX2B PITX1 PITX2 PITX3 PKNOX1 PKNOX2 PLAGL1 PLAGL2 POU2F3 POU3F3 POU4F1 POU4F2 POU4F3 POU5F1 PRDM1 PTF1A RARB RARG RBPJ REST RFX1 RFX3 RFX6 RUNX1 RUNX2 RXRA SATB1 SOX10 SOX12 SOX14 SOX15 SOX17 SOX2 SOX21 SOX4 SOX5 SOX8 SP1 SP2 SP8 SPI1 SPIC SPZ1 SRF STAT1 STAT2 STAT4 STAT5B TBX15 TBX18 TBX19 TBX20 TBX21 TBX3 TCF12 TCF21 TCF3 TCF7L2 TEAD1 TEAD2 TEAD3 TEAD4 TFAP2A TFAP2B TFAP2C TFAP4 TGIF1 TGIF2 TGIF2LX TGIF2LY THAP11 TP53 TWIST2 VDR VEZF1 ZBTB12 ZBTB14 ZBTB32 ZFP14 ZIC2 ZIC3 ZKSCAN5 ZNF140 ZNF16 ZNF189 ZNF211 ZNF24 ZNF257 ZNF274 ZNF281 ZNF282 ZNF331 ZNF341 ZNF343 ZNF354A ZNF384 ZNF416 ZNF418 ZNF528 ZNF530 ZNF652 ZNF680 ZNF707 ZNF740 ZNF75D ZNF76 ZNF768 ZSCAN29 ZSCAN4
Column: mmc2.xlsx-Sheet1-FIMO

Genes (106): AHR AR BCL6 BHLHE40 BRD4 BTAF1 CEBPA CEBPB CHD1 CHD2 CTCF CTNNB1 DPPA2 E2F4 EP300 ERF ERG ESR1 ESRRA ETS1 FLI1 FOS FOXA1 FOXA2 FOXF1 FOXO1 FOXP1 GABPA GATA2 GATA3 GATA4 GTF2B H2AZ1 HAND2 HDAC3 HLF HOXB13 IKZF1 IRF5 JUN JUND KDM4A KDM4C KMT2D LEF1 LHX2 MAFG MAFK MAX MAZ MEF2D MLLT3 MZF1 NANOG NEUROD1 NFE2 NFIB NIPBL NKX2-5 NR1D1 NR3C1 NRF1 OTX2 PIAS1 POLR2A POU5F1 RBBP5 RCOR1 RELA RUNX1 RXRA SALL4 SIN3A SMAD1 SMARCA4 SMARCA5 SOX2 SOX4 SP1 SPI1 SSU72 STAG1 STAT4 STAT5B SUMO2 TAF1 TAF12 TAF7 TBP TBX3 TBX5 TCF12 TCF4 TEAD4 TET2 TFAP2C TLE3 TP53 USF2 WDR5 YAP1 YY1 ZBTB48 ZBTB7A ZIC2 ZNF528
Column: mmc2.xlsx-Sheet1-Cistome

Genes (11): ERF FLI1 FOXA1 FOXF1 GATA2 MAFG MEF2D NR3C1 RUNX1 STAT4 ZNF528
Column: mmc2.xlsx-Sheet1-43_TFs_in_FIMO_and_Cistrome

Genes (11): BCL6 ERG ESR1 FOXA2 FOXO1 FOXP1 HLF NKX2-5 POU5F1 SOX2 SOX4
Column: mmc2.xlsx-Sheet1-Unnamed_5

Genes (11): AR ETS1 IKZF1 MZF1 OTX2 SP1 STAT5B TBX3 TCF12 TEAD4 TP53
Column: mmc2.xlsx-Sheet1-Unnamed_6

Genes (10): CEBPA CEBPB GABPA HOXB13 LHX2 MAFK RXRA SPI1 TFAP2C ZIC2
Column: mmc2.xlsx-Sheet1-Unnamed_7

Genes (1685): ABAT ABCA12 ABCA4 ABCC3 ABCC9 ABCD2 ABHD15 ABI3BP ABRA ABRACL ABTB3 ACAA2 ACADM ACADVL ACAN ACAT1 ACE ACER2 ACKR2 ACKR4 ACOT1 ACOT2 ACP5 ACSL1 ACSL6 ACSM5 ACSS1 ACSS3 ACTA1 ACTB ACTN1 ACTR3B ACY1 ACYP2 ADA ADAM12 ADAM19 ADAM8 ADAM9 ADAMTS1 ADAMTS10 ADAMTS12 ADAMTS2 ADAMTS20 ADAMTS4 ADAMTS7 ADAMTS8 ADAMTS9 ADAMTSL2 ADCY7 ADGRA2 ADGRE1 ADH1A ADHFE1 ADI1 ADRA1A ADRA1B AEBP1 AFF3 AGBL2 AGTPBP1 AHRR AIF1 AIG1 AKAP5 ALAD ALDH18A1 ALDH1A2 ALDH1A3 ALDH1L2 ALDH4A1 ALDH5A1 ALDH6A1 ALOX5 ALPK3 ALX4 AMD1 AMOT AMPD2 ANGPT1 ANGPTL1 ANGPTL4 ANGPTL7 ANKRD1 ANKRD23 ANKRD35 ANKRD37 ANKRD45 ANKRD63 ANKRD9 ANLN ANO10 ANO5 ANPEP ANTXR1 ANXA1 ANXA2 ANXA8 AP4S1 APBB1 APBB1IP APCDD1 APEX2 APLN APOBEC1 APOBR APOD APOLD1 APOO AQP4 AQP8 ARC ARFGAP3 ARHGAP11A ARHGAP20 ARHGAP22 ARHGAP30 ARHGAP45 ARHGEF40 ARID5A ARMC2 ARMCX4 ARMH4 ARPC1B ARRB1 ARRB2 ARRDC2 ART3 ART4 ART5 AS3MT ASB12 ASB14 ASB15 ASB5 ASNS ASPN ASS1 ATF3 ATP10A ATP1A2 ATP2A2 ATP5F1C ATP5F1E ATP5MC3 ATP5MF ATP5MK ATP5PB ATP5PD ATP5PF ATP6V0A4 ATP6V0D2 ATP8A2 ATP8B1 ATP8B2 ATP8B4 AUH AVPR1A B3GALT2 B3GNT9 B4GALNT1 B4GALT5 BACE2 BANP BASP1 BBS2 BCAP29 BCKDHB BCL2 BCL2L1 BCL3 BCL6 BCR BDH1 BDKRB2 BEND4 BEST3 BGN BIN2 BMP1 BOK BRCA1 BST1 BTG2 BUB1 BUB1B C1QA C1QB C1QTNF3 C1QTNF6 C3 C3AR1 C4B C5AR1 CABCOCO1 CACNA1S CACNB3 CACNG6 CADM4 CALHM5 CAMK2A CAMKK1 CAMKK2 CAPG CAPN11 CAPN5 CAPN6 CARHSP1 CARNMT1 CASP12 CASP3 CAVIN3 CBR4 CCBE1 CCDC136 CCDC68 CCDC80 CCDC88B CCHCR1 CCL11 CCL2 CCL8 CCN1 CCN2 CCN4 CCN5 CCNA2 CCND2 CCNH CCR1 CCR2 CCR5 CCRL2 CD109 CD14 CD180 CD22 CD24 CD247 CD248 CD274 CD276 CD28 CD300LF CD36 CD37 CD44 CD52 CD68 CD72 CD84 CDA CDCA3 CDH22 CDHR3 CDK1 CDK14 CDKN1C CDON CDR2L CEBPD CEBPZOS CELA1 CELSR2 CEMIP CENPE CENPF CENPN CENPT CENPV CEP112 CEP128 CERCAM CERS6 CFAP61 CFAP69 CGREF1 CH25H CHAC2 CHCHD3 CHEK1 CHPF CHPF2 CHTF18 CIB3 CILP CIT CITED2 CKAP2L CKAP4 CKM CKS2 CLCN1 CLDN15 CLEC11A CLEC12A CLEC18A CLEC3B CLEC4D CLEC5A CLEC6A CLIC5 CLIP2 CLIP3 CLMP CLSPN CLU CMBL CMIP CMKLR1 CMSS1 CMTM8 CMYA5 CNGB3 CNKSR1 CNMD CNN2 CNTFR CNTN5 COL12A1 COL14A1 COL15A1 COL16A1 COL18A1 COL1A1 COL1A2 COL26A1 COL27A1 COL28A1 COL3A1 COL4A1 COL4A2 COL4A3 COL4A4 COL4A5 COL5A1 COL5A2 COL5A3 COL6A1 COL6A2 COL6A3 COL6A6 COL7A1 COL8A1 COL8A2 COL9A2 COMP COMT COMTD1 COQ10A COQ7 CORO1A CORO7 COTL1 COX4I1 COX5A COX5B COX6A2 COX7A1 COX7B COX7C COXFA4 CPEB3 CPLX3 CPNE2 CPNE8 CPT1C CPT2 CPXM2 CREB3L2 CREG1 CRISPLD1 CRISPLD2 CRLF1 CSDC2 CSF2RA CSF2RB CSF3R CSPG4 CSRP2 CTDSPL CTF1 CTH CTHRC1 CTLA4 CTNNAL1 CTSK CTSS CTSZ CTTN CTXN3 CUTC CX3CL1 CX3CR1 CXCL16 CXCR2 CXCR3 CXCR4 CXCR6 CYB561 CYB5R3 CYBB CYBRD1 CYCS CYGB CYP1A1 CYP1B1 CYP26B1 CYP4B1 CYSLTR1 CYTH4 CYTIP CYTL1 DAB2 DACT1 DACT3 DAGLA DAP DBH DBN1 DBT DCAF12L1 DCHS1 DCLK1 DCLK3 DDAH1 DDC DDR1 DECR1 DENND1C DEPDC1 DES DGAT2 DGLUCY DHCR24 DHRS11 DHRS4 DHRS7C DHRS9 DIAPH3 DIO2 DIO3 DISP2 DIXDC1 DKK3 DLD DLG2 DLG4 DLGAP5 DNAAF3 DNAI7 DNAJA1 DNAJB1 DNAJC19 DNAJC28 DNM1 DOCK2 DOK1 DOK3 DPYD DPYSL3 DRP2 DSE DTL DUS4L DUSP1 DUSP10 DUSP23 DUSP4 DUT DZIP3 ECH1 ECHDC3 ECHS1 ECI1 ECI2 ECM1 ECRG4 ECT2 EDN3 EFEMP1 EFEMP2 EFHC1 EFHD1 EFHD2 EFNB3 EGF EGFLAM EGLN3 EGR1 EGR2 EGR3 EHD4 EHHADH EIF4E ELF4 ELMO1 ELN EMILIN1 EMILIN2 EMP1 ENAH ENDOD1 ENO3 ENPP1 ENPP2 ENTPD1 ENTPD5 EPB41L3 EPB41L4B EPHA4 EPHB6 EPHX3 EPOP EPSTI1 EREG ESM1 ETFA ETFB ETFBKMT ETFDH ETV4 ETV5 EVA1B EXO1 EYA4 F2R F2RL1 F3 FAAP20 FAAP24 FAIM2 FAM110D FAM111A FAM114A1 FAM117B FAM124A FAM131A FAM167A FAM180A FAM20A FARS2 FAT1 FBLN2 FBLN5 FBN1 FBN2 FBP2 FBXL19 FBXO31 FCER1G FCGR1A FCGR2B FCHSD1 FDFT1 FERMT3 FES FGD2 FGD3 FGF10 FGF13 FGF6 FGFBP3 FGFR1 FGL2 FGR FHAD1 FHL1 FIBIN FIGN FIGNL1 FITM1 FKBP4 FKBP5 FLNB FLNC FMC1 FMN1 FMOD FN1 FNDC1 FNDC5 FOS FOSL2 FOXC2 FREM1 FRZB FSTL1 FSTL3 FSTL4 FXYD5 FXYD6 FYB1 FYCO1 FZD1 FZD2 G0S2 GAB2 GABRB3 GABRR2 GADD45B GADD45G GAL3ST3 GALNS GALNT10 GAREM2 GAS2L3 GASK1A GASK1B GATB GATM GCAT GCDH GCHFR GCK GCNT4 GDF10 GDF15 GDF6 GEM GFRA1 GFRA4 GIMAP5 GJA4 GJA5 GJB5 GJC1 GLB1L GLI2 GLIPR1 GLRX3 GMIP GNAO1 GNB3 GNG7 GNMT GPC6 GPCPD1 GPM6B GPNMB GPR153 GPR155 GPR157 GPR176 GPR22 GPR35 GPR39 GPR65 GPR68 GPRASP3 GPRC5B GPSM3 GPT GPT2 GPX3 GREB1 GRHL1 GRHL2 GRIA3 GRIP1 GRK5 GSDMA GSDME GSTA3 GSTA4 GSTK1 GSTM1 GSTT1 GXYLT2 GZMM HADH HADHA HADHB HAS3 HAVCR2 HBEGF HCLS1 HCN1 HCN4 HDAC11 HDC HELT HEPHL1 HERPUD1 HEYL HHATL HHIPL1 HIBADH HIF1A HK1 HK3 HLF HMGCS2 HMMR HNMT HOPX HOXD8 HPF1 HPGDS HPS1 HRC HS3ST5 HSBP1L1 HSD11B1 HSD17B10 HSD17B7 HSDL2 HSPA1L HSPA2 HTRA4 HVCN1 ICAM1 IDE IDH1 IDH2 IDH3B IER3 IFT81 IFTAP IGF1 IGFBP3 IGFBP6 IGFBP7 IGSF10 IGSF23 IGSF3 IKBKE IKZF1 IL10RA IL15 IL17RA IL18BP IL1B IL1RN IL21R IL27RA IL36R IL4R IL6 ILDR2 IMMP1L IMMP2L IMPA2 INCA1 INHBA INHBB INKA2 INMT INPP5D INSIG1 INTU IQGAP3 IRF5 IRF8 IRS2 IRX1 IRX2 ISLR ISOC1 ITGA11 ITGA2 ITGA5 ITGA9 ITGAM ITGAX ITGB2 ITGB3 ITGB4 ITGB5 ITGB6 ITGB7 ITGB8 ITGBL1 ITIH2 ITIH4 ITIH5 ITM2A IVD JAK3 JPH1 JUN JUNB KBTBD13 KBTBD3 KCNA2 KCNA4 KCND2 KCNE4 KCNIP1 KCNIP2 KCNJ14 KCNJ15 KCNJ3 KCNJ5 KCNMA1 KCNN2 KCNN3 KCNV2 KCTD11 KCTD15 KCTD17 KDELR3 KIF11 KIF1A KIF20A KIF20B KIF21B KIF22 KIF26B KIF4A KIF5C KIRREL1 KIZ KLF15 KLF2 KLHDC1 KLHDC8A KLHL13 KLHL23 KLHL29 KLHL33 KLHL38 KNL1 KNSTRN KNTC1 KRT18 KRT222 KRT80 KY KYAT3 L2HGDH L3HYPDH LAIR1 LAMB3 LAPTM5 LAT2 LAYN LBP LCN2 LCP1 LDHB LDHD LEPR LGALS3 LGALS4 LGI1 LGR6 LHFPL2 LHFPL6 LHX6 LIG1 LIMK1 LINGO1 LINGO3 LITAF LMAN1L LMNTD1 LOX LOXL1 LOXL2 LOXL3 LOXL4 LPAR1 LPIN3 LPL LPXN LRG1 LRGUK LRP1 LRP11 LRP8 LRRC14B LRRC32 LRRC39 LRRC4B LRRK1 LRRN2 LRRN4 LSAMP LST1 LTBP2 LTBP3 LTBP4 LVRN LY86 LY9 LYPD2 MACROD1 MAFF MAFK MAGIX MAGOHB MAMDC2 MAOB MAP1A MAP1B MAP2K6 MAP3K14 MAP3K6 MAP6 MAPK4 MARCHF1 MARCKSL1 MARVELD2 MASP1 MCCC1 MCCC2 MCEE MCF2L MCM2 MCM5 MDH1 MDK ME3 MEDAG MEGF10 MEIS3 MEOX1 MET METAP1D METTL15 METTL18 METTL23 MFAP4 MFAP5 MGAM MGAT5B MGMT MGP MGST3 MICAL1 MICAL2 MICAL3 MIPEP MKI67 MLF1 MLKL MLLT11 MLYCD MME MMP12 MMP14 MMP19 MMP2 MMP3 MMS22L MMUT MOB3A MORN4 MOSPD1 MPC1 MPC2 MPEG1 MPPED2 MPV17 MRC2 MREG MRPL14 MRPL39 MRPL42 MRPS21 MRPS28 MRPS31 MRPS35 MS4A14 MS4A7 MSN MSR1 MSRB2 MT-ATP6 MT-CO1 MT-CO2 MT-CO3 MT-ND1 MT-ND2 MT-ND3 MT-ND4 MT-ND5 MT-ND6 MTCL2 MTERF2 MTHFD2 MTMR11 MTR MTRF1 MUC1 MX1 MXRA7 MXRA8 MYBL1 MYBPC2 MYC MYH10 MYH6 MYH7 MYH8 MYH9 MYL1 MYL2 MYL3 MYL6B MYLK4 MYO1D MYO1F MYO1G MYO5C MYO7A MYOC MYOF MYORG NAB2 NABP1 NADK2 NAMPT NAPRT NAPSA NAV1 NBL1 NBN NCAM1 NCAPG2 NCF1 NCKAP1L NCKAP5 NCKAP5L NDUFA3 NDUFA5 NDUFA9 NDUFAB1 NDUFAF6 NDUFB11 NDUFB4 NDUFB5 NDUFB9 NDUFS1 NDUFS2 NDUFS3 NDUFS4 NDUFS6 NDUFS7 NDUFS8 NDUFV1 NDUFV2 NDUFV3 NECTIN1 NEDD9 NFAM1 NFKBIZ NGEF NIBAN1 NIBAN2 NIPSNAP2 NKD2 NLGN2 NLRC3 NLRC5 NLRP3 NMB NME5 NMNAT3 NMRAL1 NMRK2 NOCT NOX4 NPDC1 NPPA NPPB NPY1R NQO2 NR3C2 NR4A1 NR4A2 NR4A3 NR5A2 NRIP3 NRXN3 NSMCE1 NT5E NTF3 NTMT2 NUAK1 NUBPL NUDT11 NUDT7 NUF2 NUMBL NUPR1 OAF OARD1 OCIAD2 OGDHL OLFML1 OLFML2B OLFML3 OPCML OPN4 ORAI2 OSBP2 OSGEPL1 OSMR OTUD1 OTULINL OVGP1 OXLD1 P2RX7 P2RY1 P2RY14 P2RY6 P3H2 P3H3 P3H4 P4HA1 P4HA3 PACSIN1 PAK3 PAK6 PAM PAM16 PAMR1 PANK1 PANX1 PASK PBK PCCA PCDH17 PCDH9 PCDHGC5 PCGF2 PCGF6 PCLAF PCOLCE PCP4L1 PDCD5 PDE10A PDE11A PDE1B PDE3B PDE7A PDGFC PDGFRL PDHA1 PDHB PDK3 PDLIM2 PDP2 PDPN PENK PFKFB1 PFKP PGBD5 PGF PGPEP1L PHKG1 PHLDA1 PHLDA3 PHLDB2 PHYH PI16 PIEZO1 PIEZO2 PIK3AP1 PIK3CD PIK3CG PIK3R1 PIK3R5 PIM3 PINK1 PKD1 PKD2L2 PKHD1L1 PLA1A PLA2G2D PLA2G4A PLA2G4E PLA2G5 PLAG1 PLBD1 PLCG2 PLCXD2 PLD4 PLEK PLEKHA4 PLEKHA6 PLEKHA7 PLEKHF1 PLEKHG2 PLEKHO1 PLEKHO2 PLIN5 PLK1 PLK2 PLK3 PLN PLOD3 PLPP2 PLVAP PLXNA3 PLXNB1 PLXNB2 PLXNB3 PMEPA1 PNCK PNMA8B POLN POSTN POU2F2 PPARGC1A PPIC PPIP5K2 PPL PPM1E PPM1K PPM1L PPP1R1A PPP2R3A PPRC1 PRDX3 PRELP PREX1 PRG4 PRKAB2 PRKAR1A PRKCB PRKCD PRKCQ PRMT2 PRODH PROM1 PRSS23 PRXL2A PSD4 PSME1 PSTPIP1 PTCD3 PTCHD3 PTGDS PTGER1 PTGER4 PTGFR PTGFRN PTGIS PTGS2 PTK2B PTK7 PTN PTPN1 PTPN23 PTPN3 PTPN6 PTPRC PTPRE PTPRF PTPRN PTTG1 PTX3 PWWP3B PXMP2 PYCR1 QSOX1 RAB13 RAB15 RAB17 RAB27B RAB31 RAB7B RAC2 RACGAP1 RAD51 RAI14 RAMP1 RAP2B RARB RASA4 RASAL3 RASEF RASGEF1A RASGEF1B RASL11B RASSF5 RBFOX1 RBM4 RBM47 RBP1 RCAN1 RCN3 RDM1 RESF1 RETSAT RFLNB RGCC RGN RGS1 RGS11 RGS16 RGS2 RGS7 RGS7BP RHBDF1 RHBDL3 RHOBTB1 RHOC RHOD RHOU RIC8B RIN1 RMC1 RMND1 RND1 RNF144B RNF149 RNF24 ROBO1 ROR1 RP1 RPL3L RPS6KA5 RRP12 RTKN RTN2 RTN4 RTN4R RUNX1 RUNX1T1 RUNX2 RXRG S100A11 S100A6 S100A8 S100A9 S1PR2 SALL2 SAMD4A SAMD5 SARDH SASH3 SBK2 SBK3 SBNO2 SCARA5 SCARF2 SCD5 SCGB1C1 SCML4 SCN10A SCN1B SCN4A SCN4B SCPEP1 SCUBE2 SDC1 SDC3 SDC4 SDHA SDHB SDHC SEC16B SELENBP1 SELL SELP SEMA3D SEMA3F SEMA5A SEMA5B SEMA6C SEPTIN11 SEPTIN3 SERINC2 SERPINE1 SERPINE2 SERPINF1 SERTAD4 SESN1 SFI1 SFRP1 SFRP2 SFXN3 SGMS2 SH3BP2 SH3PXD2B SH3RF3 SHC4 SHISA3 SHISA4 SHISA6 SHLD1 SHROOM3 SIGLEC1 SIK1 SIPA1L1 SIRPA SKAP2 SLC11A1 SLC13A4 SLC15A3 SLC16A10 SLC16A3 SLC16A7 SLC18A1 SLC1A3 SLC1A4 SLC20A1 SLC22A3 SLC22A5 SLC24A2 SLC25A11 SLC25A20 SLC25A25 SLC25A33 SLC25A4 SLC25A42 SLC25A45 SLC26A6 SLC29A3 SLC2A1 SLC2A12 SLC2A4 SLC36A2 SLC39A13 SLC39A6 SLC40A1 SLC41A2 SLC43A2 SLC5A1 SLC66A3 SLC6A17 SLC6A6 SLC7A1 SLC7A2 SLC7A4 SLC7A7 SLC8A2 SLC9A2 SLC9A3 SLC9A4 SLC9A7 SLCO2A1 SLF1 SMAD7 SMCO1 SMIM19 SMIM20 SMIM8 SNAI1 SNAI3 SNAP91 SNRPN SNTB1 SOAT1 SOCS2 SOCS3 SOD2 SOD3 SORBS2 SORCS2 SORD SORL1 SOST SOX18 SOX4 SOX8 SOX9 SPA17 SPACA6 SPARC SPATA6L SPC24 SPDL1 SPHK1 SPI1 SPN SPOCK2 SPP1 SPRED3 SPRR1A SPRYD7 SPSB1 SPSB2 SPSB4 SRC SRGAP1 SRGAP3 SRPX SRPX2 SSC5D ST14 ST3GAL1 STAB1 STAR STARD10 STBD1 STC1 STING1 STON2 STRIT1 STUM SUCLA2 SUCLG1 SUCLG2 SULF1 SULT1A1 SV2C SVEP1 SVIP SYBU SYDE2 SYK SYNDIG1 SYNE3 SYNGAP1 SYNPO SYNPO2L SYT12 SYT7 TACC3 TAFA5 TAGLN2 TAOK3 TAP1 TARS3 TAX1BP3 TBC1D10C TBC1D4 TBX15 TBX20 TCAF2 TCAIM TCEA3 TCEAL1 TCIRG1 TECR TENM3 TENT5B TET1 TFDP2 TFPI TGFB2 TGFB3 TGIF1 TGM2 THBS1 THBS3 THBS4 THEM6 THSD4 THSD7A THY1 TIAM1 TIAM2 TIMELESS TIMP1 TIMP4 TLCD4 TLL1 TLL2 TLN1 TLR1 TLR2 TLR4 TLR8 TMEM100 TMEM106A TMEM119 TMEM132A TMEM132E TMEM143 TMEM150C TMEM176A TMEM176B TMEM177 TMEM200A TMEM229B TMEM252 TMEM273 TMEM35A TMEM45A TMEM62 TMEM82 TMEM98 TMOD4 TMPPE TMSB10 TMTC4 TNC TNFAIP8 TNFRSF10B TNFRSF11A TNFRSF11B TNFRSF12A TNFRSF1A TNFRSF1B TNIP1 TNIP3 TNNI2 TNNI3 TNNT1 TNS3 TONSL TOP2A TPPP TPX2 TRAF1 TRAF3 TRAM2 TRAPPC14 TREM2 TRIL TRIM16 TRIM41 TRIM46 TRIM47 TRIM7 TSPAN17 TSPAN9 TSPO TST TTC32 TTC9 TTLL1 TTLL12 TUBA1A TUBA1C TUBA4A TUBB2A TUBB2B TUBB3 TUBB6 TXNDC5 TXNIP TYMS TYROBP UBASH3B UBE2B UBE2C UBXN10 UCHL1 UCK2 UCP3 UHRF1 ULBP1 ULK3 UNC13A UNC5B UNC93B1 UPK1B UPP1 UQCRB UQCRC2 UQCRFS1 UQCRH UQCRQ VASH1 VAT1 VAV1 VCAN VDR VGLL2 VGLL3 VIM VWA3A WDFY4 WDR19 WDR62 WFDC1 WHRN WIF1 WNK2 WT1 XIRP1 XIRP2 XYLT1 YBX2 YIPF7 ZBTB16 ZBTB7C ZC3H12D ZC3H6 ZDHHC2 ZFP36 ZFYVE21 ZMYND15 ZNF697 ZPBP ZSCAN18 ZSWIM4 ZYX
Column: mmc4.xlsx-Table_S4_clustering_heatmap_dat-User_ID

Paper: PMC13589951
